Paper: PMC12721125 (part 104 of 164)
Source: Rummagene, which extracts columns of genes from supplementary tables. Genes are given as human symbols even where the study used another organism, and not in the table's order.

Column: peerj-13-20467-s006.xlsx-c5_go_v2023_2_Hs_symbols-Unnamed_385
Genes (460): DHX9, PRMT2, TFRC, GNA15, LARP1, IL27RA, GUCA1ANB-GUCA1A, DGKA, KLHL25, TRAF2, PXN, NCOR1, PABIR1, FKBP1A, MELK, OR51Q1, RAP1B, LITAF, KDM3A, P2RY6, PLA2G5, HAND2, KIF3B, MED1, STX2, MT-ATP8, FKBP1B, SIRT1, H2BC21, IL9, SLC39A9, PRKN, NME5, IRF7, PRNP, DCP2, IGFBP7, ARK2C, HELZ2, ITGB1, TGFB1I1, NASP, IHH, IL20RB, EPHA8, FGFR2, HRG, LHFPL5, IL17RA, DALRD3, MSH2, EGR3, KRTAP26-1, PAK5, PELO, JDP2, KARS1, KMT2B, SMARCD2, SPTAN1, DLD, RAD54L, UCKL1, USP33, TYW1, MAZ, TXN, PMPCA, NUS1, MAGEA6, SLC66A1, L1CAM, GRIA1, ITGA1, TMOD1, TIMM50, ECT2, PNPLA1, RIPOR2, LAPTM4B, HPS4, INPP5J, DMPK, KRR1, SEH1L, TIPIN, PLAGL2, FLRT1, DNAJB11, SULT2A1, HES1, ELAVL4, CYLD, WIPI1, TRUB2, SPAST, TRIM11, OLAH, SRF, CSF1R, SEMA4B, CYP26A1, DIRAS1, NUP43, PKN1, RHOB, SLC20A1, TGFB1, SORBS2, ORMDL3, GTF2H5, IL1A, LYPLA1, CXCL11, GRAMD1B, TMEM86B, UCHL5, IL1B, WDR19, RIMS4, STAT6, OR5K1, GLI2, MALSU1, GPR22, ITGBL1, TMEM64, OR7C1, RAB7B, PRAM1, RAB13, NSL1, FEN1, KCNK5, LRRK2, RUVBL2, MAP2K5, STK40, MTHFD1L, MYLIP, TRIM21, FBXL13, FERMT1, PARP1, TWSG1, POLI, DDX3X, CORO1A, NCOR2, KCNJ5, PKD1L1, MAP2K2, MAP3K3, TGFBR1, NODAL, SELENOS, TAFA3, NLRP1, MCM6, MRE11, SMDT1, MMP11, MTCH2, RRAGD, EDEM1, PDZK1, DERL3, GJB4, SLC30A10, DELE1, MT3, PDE2A, ERAP2, FIGNL1, CPLANE2, HSPA8, FOXA2, STAC2, GLRA1, PNPT1, STAU2, ESRP1, RIMS1, S100A8, MARK4, NT5E, RGS4, PIK3R1, LGALS9, FCRL3, MAPKAP1, RAB17, MMP3, SEMA4F, PRM1, TRIM27, ERRFI1, KDM4D, GBP3, SLC39A8, TPPP2, DNM1L, VHL, PIKFYVE, CSRP1, TNFAIP3, CKS2, RAP1A, TAF10, GRN, PYDC2, DCDC2, OR5M8, PPP4R3C, PLA2G3, TMUB1, UCN, SDF4, LILRB2, NANOS3, SPATA17, DAG1, WNT5A, PLK1, YTHDC1, HMGA2, MARCHF3, DAB2IP, SH2D1B, PFKFB4, UFL1, KNDC1, SAA1, HLA-DQA1, MVD, FZD6, RGS6, MYL7, TOE1, SPEF1, IGSF23, SKIL, ECM1, LACC1, CXCL16, NEUROG3, ZMPSTE24, RNF212, RPA2, PDZD7, ELP3, TESK1, KPNA4, JMJD6, TRIM52, RPS19, DMTN, KIFAP3, PAK6, SELENOK, TECR, HLA-A, SRRT, XPO1, CH25H, SFRP1, DUOX1, RAB38, GLIS2, SUN1, IFNA2, DCUN1D2, SCN3B, EP400, HSF1, MGAT2, ENHO, OR13C8, HAVCR2, GIT1, JAG1, SDC1, CYFIP1, SH3BP5L, PDGFRB, PICALM, PAF1, PHF20L1, SNCA, SQSTM1, GNAQ, MAPT, VEGFC, IST1, MAP3K11, KRT85, GAB1, IFT20, NDFIP1, GUCY2C, NUDT7, UMODL1, DVL1, RCSD1, FAM168A, MAPK14, KIF5B, TP53, GRHL2, TRAK1, HIP1, FOXK1, HES5, DNAH2, SP7, SRSF12, GADD45GIP1, PPIF, HGS, KHK, FBXW7, SLC5A5, RIN2, HYAL1, SPON1, FGF13, ICAM2, RAB11FIP1, CSNK1G2, S100A14, XIAP, ZFYVE1, MTAP, HNRNPU, CTLA4, FOXS1, NIPBL, DNAJA3, H2BC12L, SHLD2, DENND4C, MAP3K12, TPPP, E2F3, HNRNPK, GHITM, GDF2, PDE9A, OR6C76, KCNA4, RPS6, LCLAT1, PRDX4, TLR6, PDIA4, GAL3ST2, SLITRK3, PLA2G10, TMOD2, NPPC, DLGAP2, SNX19, YAP1, DNMT3A, EFNB2, GFI1, HDAC6, XBP1, NFKBIZ, SS18L1, ROBO1, MRPL49, PDK1, EIF6, NRP2, STAP1, GABARAPL1, GMFG, RAN, RTN4R, PLEKHG5, RBFA, DNAJA1, SHB, DLG5, SCG2, HSDL1, TNFRSF13C, FOXP3, SLC12A7, SYT1, INHA, TRIM49D2, NRAP, NDFIP2, HNF4A, SDCBP, PGA3, INTS1, KATNA1, SMPD3, LGI2, FGF9, PSMD10, ELANE, GPC2, H3-3A, KRT8, CYP1B1, KRT16, POU4F2, EPB41, OSM, OTOP1, CLCN7, IQGAP1, MAGOH, NRP1, RICTOR, SORT1, TERF2, NDRG2, RARA, TUBB2A, MORC2, MNS1, INS, FASTKD2, CYP3A4, FZD1, SERPINB5, HTRA2, SKOR1, P2RY4, SMN1, ISLR2, TBX3, SLC6A8, NLGN1, FBXO43, NCS1, TLR2, WASHC5, GRIA2, GPR151, NFKBID, NRCAM, ODAD1, HHLA2, POLR3D, LRP1, ERCC6, TGFBR2, OR13F1, RBP4, NCOA5, SRC, RASSF1, PDPN, SYT5

Column: peerj-13-20467-s006.xlsx-c5_go_v2023_2_Hs_symbols-Unnamed_386
Genes (458): HAP1, SFRP1, GLRX3, KRT86, SH3RF2, FES, RAD9A, DNAJB6, MAP3K12, NDUFAB1, EPHB1, XBP1, DNAH5, SEMA4G, MAPK3, LRP2, PEAR1, TRADD, GLIS3, STKLD1, FKBP1A, KIT, TCF21, FKBP1C, TIMM8A, MORC3, MTHFD1, GPR31, JPH2, HRAS, IFT74, EFNB3, SCN4A, IL2RB, GABPA, TRIM22, FGFR1, RUFY3, ZNF750, NDFIP2, UIMC1, ISM1, FOXB1, SLC20A2, MARCO, RBM34, PAGR1, SMARCD3, KPNA5, SDK1, PARP3, NSMCE1, VCAM1, DAG1, OR5M9, LGR4, SPP1, PGA4, DLGAP5, NOCT, SYT6, POU3F2, TNFRSF14, FBXO5, INPP5E, SLC30A2, KRTAP27-1, CPLX1, STC2, MASTL, IL17RB, PYDC5, LATS1, SRI, NRDC, RB1, H2BC26, MYOC, SNX33, ITGB3, DICER1, PREB, FGF8, POLR1E, NFATC4, UMPS, SPC24, HOPX, KDM6B, FIS1, KIF4A, KCNMB4, PAFAH1B2, SPAAR, NDOR1, RAB11FIP2, RGS7BP, PIK3CB, LDLR, CHPT1, PFKL, MRPL36, RAB11A, TYW1B, TBXA2R, MAGEA8, SRCIN1, OR6F1, IL33, TEK, MGAT3, GFRA1, RDH10, PLCG1, PDIA5, PDE3A, TNF, FKBP1B, TRIM28, DNAAF4, HEXA, PRKCB, UNCX, DLST, MOCS3, NUDT12, JAG2, KMT2C, DAOA, INPP5K, MTHFD2L, PRLR, RAB3A, CXCL9, EREG, SENP1, RIMS2, RPS6KA3, TGFB1, LBP, TOPORS, PTCD2, KRT17, MERTK, GP1BA, TRIM58, TBX5, OR13C9, PIK3R2, TGFBR3, EPAS1, DCPS, PDPK1, LRRTM1, SPP2, STX3, EDN1, XCL1, AFG2A, NRP2, SDC4, SLC12A8, P2RY6, PRM2, PDHA1, OCA2, HENMT1, MTSS1, TLR4, GLI3, SS18L2, TECRL, LGMN, RAPGEF2, HMGB1, CSF2, TMEM119, SLC5A6, INSR, DGKB, EPB41L3, IFNA21, GDF7, TEX101, IHH, SIGLEC16, WDR1, ITGB2, TLK2, COX11, USP34, PLA2G1B, SLC10A1, RANGAP1, TRIM15, TIAM1, ITGA3, PAFAH1B1, TP63, ICAM3, SGTA, OR51S1, NMT1, JAK2, SKOR2, MYH9, NUDT8, EMP2, CYFIP2, ELAVL1, TAL1, TRAK2, GJB6, MT-CO1, NDEL1, GPC3, IRS1, HSDL2, E2F4, OTOP2, SYT10, NPY, MEIOSIN, H3-3B, MMP9, SS18L1, ETAA1, SFRP2, THBD, ITFG2, RNF167, HES1, SCRIB, GADD45A, OR13G1, MALSU1, MTM1, KIR2DL4, LOXL1, IP6K2, NBN, MTOR, HPF1, RNF6, WNT16, MAP3K4, PPM1A, YTHDF2, CYP24A1, PLK2, MECOM, STAC3, RPS3, PFDN5, GJA1, INPP5F, LACRT, TMOD2, PHAX, MMP7, RABGEF1, SELENOS, MAPKAPK5, DOCK10, GRHL3, FBXL14, CTNNA1, SLITRK4, HEXB, SPTB, IHO1, HFE, DIRAS2, GABARAPL2, IQGAP2, HAX1, SERPINB6, SLC6A9, FPR2, TRIM5, GRP, MCM7, EGR4, TPPP3, GAL3ST3, CYP3A43, NCSTN, SHH, ODAD2, DAB2, PLEK, LYPLA2, UTRN, HOATZ, HSPA1A, SART1, GUCY2D, FDFT1, CLK1, MRPL50, DNMBP, RIN3, CYP26B1, SNAP23, DLGAP3, HK1, OSMR, KRT18, PNPLA2, ROCK2, DET1, GPD1L, FOXK2, RPS6KB1, PRR7, PIM1, FASTKD3, EP300, SHLD3, KCNB1, DDX5, HRNR, SLC3A1, RNF212B, SLC4A11, POLR3G, GSDMD, DEPTOR, LIN7A, PARK7, HOXA13, GRIA3, KATNAL1, HYAL2, ERCC8, S100A8, HIF1A, RDX, MAPKAPK2, ELP3, MAP3K13, GBP5, XRCC1, GNAI2, DAPK1, POLK, KAT14, FER, SLC9A1, RNASE10, HLA-B, NFKBIZ, FZD2, PRNP, SYCE1, RAB31, EDEM2, DNAJB1, STARD13, GPR25, PKD1L2, PLPP3, MARK1, SMN2, NASP, KRAS, TNXB, HLA-DQA2, IL1B, GNAI1, SEMA4C, MYO1D, VNN1, RAB38, GRAMD1C, CSTA, UBE2D1, GAPDH, TMEM107, NRG1, NAT10, MAPK1, JUNB, ZBED6, OXTR, DERL1, FZD7, FLT3, DUOX2, SRSF2, KCNJ6, S100A9, POLG2, CLASP1, GHRL, P3R3URF, RHOC, INSIG1, SPHK1, VEGFD, ELP5, NKX2-5, PNP, SPRY2, DCLK1, DNAJC14, RASGRP1, OR5K2, TRAT1, SNX2, FAM3A, KLHL3, TUBB2B, TRAPPC4, LAMA1, STRA8, RHOA, NECAB2, RGS7, HTR1A, PIAS1, OR7C2, NTN1, DNAAF6, RRP8, IL21, PDK2, GUCA1ANB-GUCA1A, RPS6KA1, HIP1R, YWHAB, TXN2, CSNK1G3, PRMT5, HAND1, PALLD, KDM4E, MORC1, DCUN1D3, ESRRB, TPR, HPN, CXCL17, NOG, PMPCB, HDAC1, NME6, IRF8, NLRP2, NUP62, TSEN15, MAP3K7, LHX1, PPARA, TMOD3, DYNLL2, ID1, TNFSF12

Column: peerj-13-20467-s006.xlsx-c5_go_v2023_2_Hs_symbols-Unnamed_387
Genes (462): SDCBP, RASGRP1, GDNF, DNER, GNAI2, PHACTR4, TENT4A, DNAH7, HERC2, TGFB2, MAPKAPK3, NSMF, TNFRSF10A, TNMD, MAPK7, RSAD2, GRIA4, GPR26, IL1A, WASL, TMEM182, E2F6, NDN, IL17RC, HOOK1, FKBP1B, OR13D1, CYP27B1, PARPBP, POU1F1, RAB7B, RAB11FIP3, KAT2A, OTOP3, GUCY2F, KIF4B, CLK2, KL, SLC5A7, NAA10, POMC, SMAD1, DAPK1, DERL2, MYO9B, MTHFR, ITGB1BP1, HBEGF, MRPL51, SORBS1, THBS1, N4BP3, RINL, NOS3, PAICS, SART3, SH3BGRL, GAS2L2, HDAC2, CTNNB1, LIN7B, YWHAH, IPO5, PFKM, FKBP4, S100A9, DNAI1, SEMA3A, NDRG1, TYW3, PSMC6, OR5P2, VAMP2, PLXDC1, PTK2B, NOTCH1, NECAB1, HAPLN1, PKD1L3, GNAT3, SASH3, ELP6, MBL2, FKBP1C, NHEJ1, RPS3, HMGB2, WFS1, RAP1GDS1, EZH2, RPL10L, HLA-A, NCOA1, STC1, FOXC1, HEXB, KCNJ8, MTMR2, FBXL15, KDR, EMB, GMEB1, IL2, FDPS, PLK3, IKZF1, FAU, PDIA6, KLHL36, VTCN1, HES1, KIR3DL1, KCNB2, RUNX2, HLA-DRB1, KCNN4, SSBP3, RAB8A, DNAJB12, ICAM1, RPTOR, CYP3A5, MALRD1, PARL, SYT7, IRGM, COX19, MAPK1, KRTAP29-1, MARS1, PPARD, SLAMF1, MET, NKX3-2, EDNRB, MAGEA9, CYP27A1, NME7, PREX1, DAPK2, OR5K3, RBM7, NECTIN1, HROB, SNX20, PLEKHF1, RAB3GAP1, FERMT2, STAT5B, PDHA2, L3MBTL1, TPTE2, ERN1, NDP, NOD1, SIN3A, TLR6, FZR1, PAK4, CLASP2, NUDT3, IL10, SPAG9, TP73, PLEKHM1, MOV10L1, STK38, DYSF, SENP2, PF4, GLIS1, MUSTN1, KMT2D, AFG2B, LHX3, MED1, NUDT9, KATNAL2, ITPKB, LEP, ODAD3, ID2, TPT1, LHFPL4, PKD2, SYT4, PRSS22, PRM3, SRGN, JAK1, ENTREP1, STXBP5, FPGS, UBE2D3, TCAP, MT-CO2, GSK3A, SYCE1L, SRPX, SRY, IGL, HSP90AB1, TUBB3, DOCK7, SIMC1, LAMA2, TRPV1, TH, TRIM31, H2BC3, RTEL1, DIO2, HSP90AA1, TRIM27, TRABD2A, FZD4, SDK2, ETS1, USP28, RNF19A, P2RX1, MAPKAPK5, SYK, EPB41, TNFAIP6, DMGDH, SLC6A1, ERLEC1, MORN2, INPPL1, TMEM138, PDE4B, CXCL2, LPL, SNAP25, DLGAP4, STK11, JUP, USP37, GCG, RGS8, LILRA2, IRS2, SPTBN1, SEMA4D, ITM2C, MAPK3, SLIT1, SLC3A2, MRPL44, MSTN, RHOC, YBX1, PINK1, CPLX2, HOXA2, STAT3, NRG1, PPP3CA, ROBO1, NCAPG2, LRP5, KITLG, PUM2, FBXO6, EPC1, TREML1, FERMT1, TSEN2, SRPRB, IFNA4, ZFAND5, THOC5, MGAT4A, SLA2, FHOD1, GRXCR1, HIPK2, CSF3R, SFTPD, PARK7, HSF1, RYK, TRIM6, SPC25, SMARCE1, MCM3, SERPINB7, RAB5A, LACRT, LRRTM2, YWHAG, WNT2, OR6J1, DFFA, SEMA5A, NSMCE2, HOMER1, MAP3K13, POU4F1, SLITRK5, SRP68, CYLC1, ZBTB1, MARK2, MLLT6, UPB1, TRIM25, SLC39A12, XRCC3, RP1, RGS9, CHST1, DCUN1D4, MCM8, STX4, GATA6, IQGAP1, IGF1, OR51T1, FANCA, GPR4, IQGAP3, FRK, GJC1, IP6K2, PGA5, HGS, TRIM21, TIMM8B, NRN1, OTUD4, DCTN1, UQCRQ, LCN12, DNMT3L, SEMG1, TBC1D23, FGFR2, TMOD3, CRIPTO, XCL1, RDX, SHH, ENG, DNAJC19, OR13H1, INTU, EGR3, RIPK4, OR7D2, SRSF3, SLC30A3, DNAAF1, PARP9, SLC22A1, GK2, OCRL, SMNDC1, TXNIP, DNAJA1, PDK3, EHF, SCN4B, KPNA6, GFRA3, EFCAB7, PIK3R3, CSPG5, SBF2, DGKD, GSN, RAB13, GATA1, PHB1, CTLA4, DISC1, KRT19, GPER1, RFLNA, PIM2, POLL, TGFB1, SLC4A3, NOL3, LATS2, TRIM50, SLC10A2, DDC, PAFAH1B3, PABPN1, PEX16, NRP1, ITGB3, LAMP2, DEF6, EPB41L5, IL33, INPP5J, RAD9B, HEY1, ELN, PPM1B, FMN2, RBCK1, EFNA1, PLA2G3, IDE, MYB, PKP1, PNPLA3, RBM47, MEPCE, NCBP1, TNFRSF21, MORC4, NUSAP1, TMEM109, HSPBAP1, TLE1, DAB2IP, GP1BB, FEZF1, KDM4F, SLC8A1, STRBP, GIP, GAL3ST4, TRAF1, PTCH1, SPX, GRIA1, GPC4, MMP8, IST1, EEA1, PSME1, MTSS2, WDR47, HLA-DQB1, RIMS3, IL22, HSPA1B, MAP3K5, SPMIP10, DHX29, TRDN, CYB561A3, HAVCR2, NFE2L2, PRKCD, ICAM4, TMOD4, HTR1B, JUN, EPHB2, SLC12A9, PPOX, INS, HSP90B1, MAP3K4, LCP1

Column: peerj-13-20467-s006.xlsx-c5_go_v2023_2_Hs_symbols-Unnamed_388
Genes (458): OR5K4, SNAP29, PARVA, CTNNBL1, MAGEA9B, SLC30A4, IL10RA, SHROOM3, OPN3, TAMALIN, PHLDB2, ISL1, PDE4D, KCNJ9, MAPK14, SLC4A4, VAX2, SEMA5B, IMMP2L, FLNA, UPP1, SEPHS1, PKP3, NME9, TRIM62, PLEKHM2, DAG1, SORL1, IL4, CTAGE1, DNAJA1, RAF1, HCFC1, TRAF2, LAMB1, PIP4K2A, KIT, TFCP2L1, ROR2, NDRG4, DGKE, HGF, CSNK2B, CYLC2, INPP5K, NANOS2, TNFRSF10B, UBP1, OLFM1, LHB, LUZP1, H2BC4, L3MBTL3, GNAI1, JAK2, LAT, MYOD1, EFCAB9, CYP7A1, SLAMF6, SEMA3B, STXBP3, SLITRK1, ICAM5, WHAMM, DGKZ, MAP3K14, TMEM108, PSMD10, EIF2AK2, DNA2, KLF15, STAT1, POU4F1, SMAD2, PREX2, STYXL1, GATM, KDM5A, IFNA5, SEMA3E, IRAG2, TLR2, PMP22, KCNC1, SPTBN2, SEMA4F, HORMAD1, WNT1, PANK1, GHRL, HLA-B, TNFSF11, KCNA1, PTPN1, SSX1, RIMS4, SYCE2, RXRA, NONO, HAP1, PDHB, ODAD4, EPCAM, EMD, DCX, IQGAP1, GRIA2, RAB8A, DHX30, GMEB2, PAK5, XCR1, UBE2O, SWAP70, HOXA7, DLL1, FES, GPNMB, ISG15, GJC3, SRSF4, PROK2, NCOA3, NKAP, RHOG, CTNNA1, TMEM161A, MTTP, MOV10L1, PRODH, IFIH1, CYB561D1, OTULIN, GALC, ICOSLG, PGC, WNT2B, CP, IRAK3, SLITRK6, RGS9, CYP3A7, DNAJB14, CLK3, EPGN, PPP3CB, MRPL52, SRF, RFLNB, NRP2, KPNA7, KATNB1, RC3H1, TRIM32, MMP9, ISLR2, RAB3GAP2, IPO7, LDB3, PADI2, NCBP2, TP63, GRID1, NOTCH1, DNAH8, FGFR3, LDLRAP1, SLIT1, NODAL, GPR27, SLC8A2, MCTP1, DND1, GNAI3, FYN, HAPLN2, EML1, INVS, PITHD1, TNFRSF11B, RAB25, TPX2, LARGE1, TGFBR1, ENPP1, SCIN, ERLIN1, ROBO2, KCNQ1, MGAT4B, MTR, TMEM17, LIN7C, TYW5, HLA-DQB2, TRIM25, NSMCE3, NPAP1, SYT8, PBK, SPG7, STC1, IFT122, SCN5A, OAS2, GORASP1, SDC4, RNF207, GSK3B, IKZF3, THEM4, TCF21, PIM3, MOV10, USP44, SLC5A8, DAPK3, HSF1, KRT9, DDOST, HCLS1, NECTIN3, DEFB114, RASSF2, TIMM10, HTATIP2, HMBOX1, OTUD7A, MCM9, PSME2, HOMER2, GPC5, GP6, KRTAP3-1, PPM1N, ITM2C, MAPKAPK5, RIMS1, POU4F2, HLA-E, SNX21, NCDN, HSPA6, E2F7, IP6K1, GALNT11, SOX2, POR, POLM, HEY2, KRTCAP2, NEDD4, MARS1, TFAP2B, PPARGC1B, IL22RA1, PAXIP1, XRCC5, RADX, TRIM3, YTHDF1, MARK4, SIN3A, SLC43A1, GATA3, PNLDC1, TMEM204, DIO3, GRXCR2, RAB11FIP5, PAFAH2, CXCL3, MAP3K5, OR5P3, XRCC6, LRRTM3, RELA, USP48, OIP5, ITSN1, FEZF2, FKBP2, FKTN, TXNRD2, KRT2, SMCR8, LILRB2, EPC2, KAT2B, TM2D1, TRIM22, PFKP, HSPA1L, OR6K2, PYCARD, FECH, GPR52, WDR1, SEMA4A, HDAC3, SLAMF1, SPDL1, PNPLA4, PTGS2, RRM1, MT-CO3, RABGEF1, PLEKHN1, DCUN1D5, DNAAF4, SLC22A12, MDH1, MED12, SBDS, SUFU, JAG1, HMX1, ITGA5, TRABD2B, ETV2, KAT5, EEF1A2, RPS3, PDILT, EHMT1, MARS2, MAPK8, HTR1D, CLIP1, SH3RF1, SLC13A1, MSX1, GAS6, DBI, MAPKAP1, ZFYVE27, P2RX4, PEX19, EPHB3, SCFD1, FNDC3A, PRKCE, TLE2, MYD88, NTF3, EMC10, ERP29, NECAB2, FGF2, SCARA5, OR13J1, RPL24, LAX1, FBXO7, NCOA1, OR51V1, FHOD3, DIXDC1, NANP, METTL13, SRPX2, DYTN, PKD2, PKHD1, TRIM26, MSANTD1, RUNX1, SH3KBP1, FOXC2, RTN4, JUNB, TAF1, KLHL40, CHST12, RAPGEF3, GNS, NRG2, TUBB4A, HERC4, SLC10A3, SMU1, DOCK1, ZFP36L1, EFCAB7, PRSS37, GCGR, DNM3, TIMM9, DOK5, TMOD4, CYP27B1, TIMP1, STC2, IL17RD, MAP3K6, MPHOSPH10, PDK4, FERMT2, TBX1, RP2, LIF, FZD5, STATH, SERPINB8, FTCD, TTC7A, TMSB10, RUVBL1, IL27RA, ZBTB7B, LPO, SIRT2, MUL1, UNC13A, OR13F1, KLF10, TSEN34, SLC6A11, HSPA1A, PLA2G4A, PHB2, FANCB, SSH2, NDRG2, OR7D4, CPLX3, RREB1, MKX, NGEF, GLIS2, NOD2, HIP1R, SPG11, NRN1L, STAU2, GJB6, THPO, RELN, FBXL16, IGF2, DNAJB12, HMGB1, TRIM11, EGFL7, PHOX2B, KIFC1, MINK1, PARP1, F2, JMY, SERGEF, VDAC1, HAMP, GAL, LILRA4, DERL3, TRIM51

Column: peerj-13-20467-s006.xlsx-c5_go_v2023_2_Hs_symbols-Unnamed_389
Genes (462): SYCE3, WNT5A, GOLGA1, GALNT1, PRODH2, MAGEB1, KAT7, ITGA7, SH3BGRL2, WDR37, RPS6KA2, SYT9, PMAIP1, TRIM3, LDLR, OSTN, TRAF2, GAD1, IL22RA2, RPGR, MRPL58, PKD2L1, HOXA10, RXRB, OR52A1, PLA2G6, STIM1, GLRX3, IQGAP3, LIPA, PINK1, RTN4, PLEKHN1, SCN7A, NDN, GSN, CPLX4, FOXD1, KLF13, DGKG, NDEL1, RC3H2, PDRG1, DRC11, ENPP2, ITGB1, PNN, HMCN2, PORCN, TLR3, SNX22, HAVCR1, SSC5D, SLC10A4, YES1, GSC, DHCR24, EMILIN1, H2BC5, KCNA10, USF3, DNAH1, DPYSL3, TNFRSF11A, SH3RF2, MTRR, MIIP, EPHA2, SMARCD3, ROBO3, SLC6A12, FGFR4, SPDYA, NDST1, PALD1, NPEPPS, MCMDC2, SKI, KLK3, HMX2, MOV10L1, TMEM97, MMP14, LIM2, NSD2, POLN, MARS2, GATA1, ISG15, DNAJC16, DDA1, HBEGF, PLCB1, STARD8, HTR1E, EIF2AK4, EEA1, PDHX, TSG101, RIN3, NANS, STXBP4, TMCO6, KCNK1, MED8, TNFSF13B, PPARG, ITGAM, OR7E24, CYP27C1, DBNL, UPF1, OR5L1, LATS1, MCIDAS, GRIA3, DISC1, FOLR1, GCH1, TRIM24, SEMA3C, IGHMBP2, RAC1, SLAMF6, MYO18A, CPB2, TFRC, NCK1, PARD3, ZC3H12A, RAG2, GCAT, NOG, TENM4, PRSS21, MAPRE1, SPHK2, FBXW5, TSEN54, KDM5B, EMX1, PCBP1, E2F8, SMAD3, EGFR, CYB561D2, SH3RF1, MRPL53, KRT20, OR5T1, HJURP, RHOQ, SUN5, EHMT2, PPARA, NRP1, LPAR3, NEDD4, IL17RE, IDH1, USP47, OR14A16, MBOAT4, HLA-DRA, FANCD2, USP49, LYL1, NTN1, PARP2, EPHB6, SLC5A9, ICOS, KRTAP3-2, FLCN, RBBP8, HSPA1B, TANC1, RHOA, PEX26, ING2, SELE, FLVCR1, KLF9, RAC3, PJA2, MSL1, RB1CC1, DNAJB14, CYP46A1, IQSEC2, TMEM216, ETAA1, MAS1, KAT5, LRRTM4, VIP, HMGCR, PACC1, HTRA2, NAT10, TRAPPC14, NEFH, FBXL17, TBX15, CYLD, PRDM1, DDX1, MRLN, GLIS3, STK24, SLC4A8, UCN, RPGRIP1L, RIMS2, IGF2R, OR6K3, PPP1R1B, IL12A, LIMA1, MT-CYB, DOCK2, HCFC2, RERG, NOL3, GPA33, MMRN1, SNAI2, TMSB15A, PLIN5, NRG3, SNIP1, GJD2, TNFSF11, DNAI1, SCAF11, GHSR, PTH, LILRB1, MROH2B, MAPKAPK2, KRTAP1-1, DENND1A, TRIM51G, PSME3, NEDD9, TLN1, LARGE2, PGPEP1, DDR1, STAT3, ISL1, KITLG, PSMD4, OGG1, SLC8A3, RAMP3, FITM2, MBLAC2, SOX4, EPCAM, FLOT1, GNAO1, IFT172, LIPF, JAK3, PPP1R10, FIS1, PIP4K2B, SLAMF8, CTNNA2, IKBKB, IL4I1, GATA4, SAXO6, NCF1, KCNT2, PAPPA2, RUNX3, SIM2, TRIM17, ETV4, POU4F3, SCOC, IFNA6, UPP2, FGF21, DLX3, PGAM1, HERPUD2, SUB1, MYOM1, GRID2, WNT16, MEGF10, ITSN2, KPNB1, IL10, RUVBL2, WNK1, DARS1, GPRC5A, DHX33, CYP8B1, CLK4, SRCAP, SRSF5, FAM107A, TLE3, EGR2, RTEL1, TAF1L, CTAGE15, SEMA4D, TRIM27, LRAT, TTC7B, HMGA2, PANK2, TRIM69, EML1, HSF2BP, THEM5, GP1BA, STC1, FES, THRA, EPHA1, NOTCH2, SEMA6A, KIFC2, GAP43, HCRTR1, LHCGR, PAF1, SPTBN4, ZFPM2, RAB1A, GPR3, CTNS, DAP, MTX1, NGF, OXSR1, RAPGEF4, SLC13A2, UNC13B, WNT11, KCNC2, PYROXD2, NEDD4L, JAK2, LAMB2, RGS22, RRM2, SEMA3F, SERPINE2, CLOCK, OTUD7B, RAB43, DKK1, CXCL5, MAP3K15, LAS1L, RPS6KB1, TUBB4B, IDE, S100A14, MAPK3, SPC24, DCD, HTT, FKBP8, FGF1, TRAF3, PRKAG2, RGN, GPC6, RFTN1, NOVA1, HLA-F, IST1, NECAB3, SCNN1B, TNF, TG, MYCBP2, YTHDF2, CNOT12, HEYL, CHST14, ERLIN2, MKNK1, PRKCH, MGAT4C, ODF2, KLHL41, MPHOSPH6, NMNAT1, OR13G1, GIT1, PDE5A, MAP3K7, OSBP, FZD7, DOCK10, ZNF335, PTPN11, SRI, XRCC6, SERPINB9, HOXB13, NKX2-3, EEF1E1, HECTD1, PIK3CA, HAPLN3, SVBP, SLITRK2, DNAJB2, UCMA, SLC44A4, INSR, JUND, GMNN, SLIT2, SNAP47, PDP1, KCNA5, CSPG4, SEMA4G, DESI1, FEZ1, TMOD1, SCGN, TRIM68, IL2RB, PNPLA2, PSEN1, GPR65, OOEP, LARP4B, PI4KB, G3BP1, STK11, GATA2, TIMM10B, PIBF1, MSX2, HOMER3, TMEM158, TMEM201, KCNE1, TRIM34, SLC22A13, HLA-C, IP6K2, GOLGA2, SLC31A1, SYNE2, NSMCE4A, PBRM1, DNHD1

Column: peerj-13-20467-s006.xlsx-c5_go_v2023_2_Hs_symbols-Unnamed_390
Genes (455): FGR, PODXL, KCNE2, HOXA13, HSPA5, ETV5, SLC30A1, MCTS1, SDAD1, DENND2B, MKNK2, SPTBN5, RANGAP1, ROBO4, OR13H1, MRE11, PRDX2, PDP2, GNAQ, PAN2, PKD1, KCNIP3, CTAGE4, CTNNA3, TLR4, NOTCH4, HTT, MSH2, EGR1, PIP4K2C, MZB1, INHBA, UVRAG, HMX3, TMEM231, MTX2, HEG1, IKBKE, KRTAP3-3, NCS1, CLP1, DGKD, GALNT10, PITX2, KLHL42, SLC6A1, WNT5A, WDR47, LRFN2, RAB5B, RHOQ, CYP4A11, DCLRE1C, OSBPL1A, MRPL54, KLF11, MAPRE2, FBXL18, LIMCH1, SMO, HLA-G, HOXA11, ITGB2, RFXANK, RHPN1, HAPLN4, PANK3, IL31RA, USB1, SRSF6, UPRT, STX16, DNAH10, UBXN6, LILRB4, FAP, EHD1, DNAJB6, PPP1R9B, JAM3, SAMHD1, GLRX5, GLP1R, SPC25, NRP2, PCNA, TNPO1, SCNN1B, FGF10, DNAI2, D2HGDH, LAS1L, SH3RF3, HLA-DMA, GPIHBP1, SEMA4A, LCP2, RUNX2, OR5T2, SLC10A5, SEC16A, STK25, RCL1, SYAP1, SRP54, PPIL2, SESTD1, HPCA, RELL1, HTR1F, RADIL, ZNF683, PTK2B, SCN8A, DDX25, CTSB, TFAP2B, GSK3A, MAPKAPK3, STIM2, NMNAT2, TRIM52, DHX34, TNFSF14, RAB3A, ETFA, IL11, ZMIZ1, DDR2, HCK, PGPEP1L, PSMG2, TRIM31, KDM5B, FAM161A, NCK2, NCSTN, HOXB3, SLITRK1, IL1B, KPTN, DCLK1, EEF2K, CLSPN, TMSB15B, RUVBL1, SEMA3D, DDB1, HSPA2, WNT4, KLF1, PAGR1, PRKCD, OR6K6, SLC22A14, SELENOK, OPN1LW, GPRC5B, DKK2, IP6K3, PPFIA2, FBXW7, HYLS1, IFT54, NOTCH1, MCAT, MERTK, LIPK, FLRT2, TRAF4, RACK1, GUF1, IDH2, TRIM8, LRG1, H2BC6, IL4R, LAMC1, LIAS, IQCB1, PM20D2, EZH2, MTIF2, GPR68, RTKN, GMNC, EIF2B1, HDAC1, HMOX1, PBX1, ICOSLG, SIX1, DLX5, TRIM38, S100A11, TBX18, VPS4A, FEZ1, RRM2B, SPTBN1, TMOD2, NAV3, NLRP3, RTN4, LYN, GATA3, IL23A, EPHA7, SHISA5, HCST, VMP1, GPR31, SART1, REG3G, DPYSL5, EMILIN2, ZNF365, DHFR, MORF4L2, SLC13A3, TRIP12, SLC31A2, STK26, DNAJB2, GATA2, NOXA1, JARID2, POLQ, HMGB1, RBM22, SUCO, RRS1, IFNA7, USP5, KRT23, EEF1A2, IRS1, SPG11, NPLOC4, SERPIND1, NDST1, MRM1, EMX2, TACR3, LEO1, PIK3CB, ODF2L, OR7G1, TIMM13, IKZF4, GRIK1, NUDC, ZAP70, CYB5A, RHOC, PLK1, EPHA2, EML2, SNAPIN, KCNA2, TSN, PCMT1, TNFSF18, RGCC, USP15, VENTX, TNFAIP3, DGKH, SEMA6B, GLDN, DNMT3A, GPATCH3, NIN, RIMS3, KLHL25, DNASE1, TNFSF11, GCH1, JMJD6, FGF1, GARIN1A, TMF1, DAPK1, ITCH, YTHDF3, FIG4, SYCP1, OR14A2, RAB29, MT3, PARP1, SUFU, KRTAP1-3, SLC6A4, PEX3, RPS7, GJA5, HAVCR2, PSMG1, E4F1, MCRS1, IL12B, GON4L, UNC13C, TLE4, TIFAB, MAP3K8, HLA-DRB1, MMRN2, CPS1, STAT5A, SLC46A1, KLK5, IP6K2, LGALS3, PSEN1, NEDD8, KDM5C, DOCK11, GOLGA7, TGFBR2, TRIM22, DOCK4, PDGFB, HSP90AA1, SCN7A, PTPN2, RINT1, CIMAP3, SSPN, MCPH1, MAGEB10, TRIM28, PERP, TNC, RBX1, IFT52, FOXF1, GCK, NOVA2, EPHA4, SEPTIN7, NELL1, PDK1, LPAR1, EID3, SEMA5A, SNX24, TWIST1, GOLGA6A, SNRNP200, MYOM3, MAPK7, HGF, RARA, NEFL, PLA2R1, GATA5, ITPRID2, PGAM2, DNMT1, GPBAR1, NEDD4, TNKS, MAP4K2, PAWR, PANX1, SYTL1, MGAT4D, FMR1, NFAT5, TGFA, UCP1, G3BP2, KMT2D, CYP2D6, PRKD1, SMAD4, MAP2K1, TOPBP1, TRAT1, STMN1, SHB, SLITRK3, CPSF6, EPS8, KAT6A, SNAP29, KCNK10, PSENEN, PPARD, CXCL6, SULF1, FZD8, PML, MEF2A, NTRK3, LCK, OR5L2, ITGAX, IL17REL, MAST1, TUBB6, HFE, CTNNA1, SLC15A2, WNT5B, SCPEP1, PARP2, KCNAB2, SPNS1, FPR1, SLC6A13, FLRT1, TAOK1, MAP3K2, SLC8B1, GAD2, KDELR1, PPARGC1A, KCNC3, RHOA, P2RX4, PKD2L2, SLAMF7, DARS2, IRAK1, SLC25A5, MS4A1, ZBTB10, TIAM1, SWAP70, THNSL2, PNPT1, MYH11, FKBP4, GRIA4, MVD, IGSF21, NRG4, FLVCR2, CHST15, CYRIA, MSX2, EPO, LOC102724428, ELOVL6, HEXA, PAFAH1B1, PPP2CA, PLCB2, MECP2, NEGR1, DKK1, PKDCC

Column: peerj-13-20467-s006.xlsx-c5_go_v2023_2_Hs_symbols-Unnamed_391
Genes (454): NEFM, SRC, TMSB15C, TMEM237, RHOU, DDX56, KRT24, ETFB, LIMD2, SLC22A2, PTPN6, IDH3A, RAD51, GMNN, TNIK, VARS1, SLCO1B3, PDCD10, MAGEB16, KCNC4, GPR37, KLF4, EID2, PIK3CG, MLKL, NOTCH2, KLK7, KLHL7, EPGN, SVIL, EZR, SMAD5, PRKD2, TBX2, MVK, CTNNA2, PHEX, HMGB1, DOCK2, RUNX3, SIGMAR1, KIF13B, FPR2, MRPL55, MTDH, SCT, EMP2, NELL2, IRS2, RCC2, MZF1, SARM1, SLITRK4, RPL24, MFAP1, FGF13, SHH, KCNA3, NRTN, KDM5D, RELA, MYLK, RAB44, KRAS, TNR, DDB2, GLS, IFT122, TUT1, NLGN1, SEMA5B, CTNNAL1, EN1, SLC13A4, SLC35D3, GCLC, HBB, PITX3, MESD, SLC47A1, HDAC1, GARIN1B, HNRNPU, VAC14, TRIM54, IL4, EPO, MAP2K5, SPDL1, NOTO, TNPO1, SCNN1A, IKBKG, SLC6A14, GPR88, TNFSF18, DKC1, IL6, RIPPLY2, ZBTB20, MGAT5, ZBTB48, DNAH11, PPP3CA, RAP1GDS1, KRTAP5-8, ZP3, NFE2, LZTS1, TRIM31, GADL1, LIPM, RAP1GAP, SNX25, MYB, NDST1, UQCC3, ITGA4, KRTAP1-4, DENND3, CXCL8, SUFU, IFT57, PAM, SAXO6, PNMA1, INHBB, GNAS, CYBA, FGF8, UCP2, LETM1, TNP1, TSSK4, DHX9, FGF10, PLCB1, OPN1MW, PRKCE, HOXB4, USP6, G6PD, RIMS4, PTCH1, POF1B, RAB32, TNNT1, GRID1, IPMK, SQSTM1, GATA3, EIF3E, DHFR, RHOG, RELL2, NALCN, SIX2, DBI, USP10, SERPINE1, CPT1A, PARP2, FOLR1, PDLIM1, OR5T3, FAS, RUNDC3A, GP2, PLAA, S100B, WDR62, TP53, LSM5, PDK2, HOXA13, IFNA8, HTR2A, TGIF1, RHPN2, OR13J1, FKBP8, PKLR, CLCN2, PSMA3, CTSC, RGL1, TRAPPC12, DOK2, CLPB, PABPC1, HNF1A, HUWE1, TNFRSF1A, TMOD3, RBP4, MEF2B, CYP2D7, FITM1, RCHY1, LMO7, MTIF3, SASS6, NRXN1, DNAJB9, CYRIB, NUF2, OR5M1, MAPK1, PAN3, CPT2, TRIM75, NDUFA2, MAPKAPK2, KCNK12, PER2, OR14C36, SSTR2, CLTA, TRIM41, FOXH1, PMF1, NPM1, WFS1, SHARPIN, RAB5IF, KLF1, NUMB, HTT, SPHK2, PSEN2, DNMT3L, SLC8A1, SYCP2, ZNF488, SYK, SFRP1, STAT5B, RUVBL2, MCTS2, PCID2, PANK4, SYTL2, LIPA, HLA-DRB3, OR6M1, ITPR1, IKBKB, NEURL1, MRTFA, SLC10A6, PDPR, H2BC7, NMNAT3, PCGF2, JAKMIP1, PGAM4, KANK1, SEMA6C, TRIM5, DMD, MAP3K20, HSPA8, IL18, WNT5A, DRAXIN, UHRF1, RIGI, KCNQ1, SRSF7, PKDREJ, VEZF1, EHD2, MCCC1, RIT2, GSX2, IRGM, PPARG, SRPRA, GCHFR, MAPRE3, PKM, EML3, EVI2B, FNIP1, GPER1, TNPO2, HPN, DNASE1L1, HGF, LPAR2, PLCB3, PPP1R11, LIME1, EIF2B2, PSMA8, SMURF1, DNMT3A, DNAI3, SEMA3E, PPP2CB, FMR1, SDE2, NDFIP1, LEP, WNT6, DCN, OR7G2, KIF5B, HLA-DMB, PPARGC1A, POLR1A, TRAF5, POLR2G, LIMS1, FAM20A, OSBPL2, NCK1, HHEX, DAB2IP, SENP3, SLC39A7, TLE5, STIMATE, MAP3K9, HMGB2, DCST1, GRB10, TSNAX, PDPN, TBC1D4, JUP, TNFSF15, SEMA4D, GALNT11, SLC9A1, XCL1, CTAGE6, PEX5, GRIK2, NEDD9, ECD, EMC1, JPT2, UTRN, FLRT2, OR52A5, HNRNPA0, HEXB, DLG4, MYH14, MSH4, KAT6B, MATCAP1, SNAPIN, SEPTIN9, KCNE1, HDAC3, TLR7, PEX19, TUBB8, TMEFF2, ERBB2, PRELID1, MST1, CYP4A22, IL12B, MCTS1, HSP90AB1, RASSF5, PAK1, GCNT1, RREB1, GALP, FLRT3, DCAF11, GLI2, TESC, GJB1, ZNF335, DGKI, GPR32, KLF13, MSH2, USP9X, MAPKBP1, GPBP1, FEM1B, SPPL2A, DLG5, HOXA2, SNCA, SEC16B, FBXL19, LEF1, IKZF5, HES1, HSP90B1, EPS8L2, GOLGA6B, TNFSF4, LDB2, SCN9A, LILRB2, WAC, LRP6, KRT19, NETO1, P2RY12, DRC10, NBDY, TAF1, SUPT20H, TAOK2, SLC6A11, FIS1, HDAC10, SASH3, EEF2, JKAMP, SLAMF9, LACRT, NR0B1, SNRNP25, ITGB1, IL23R, DDX3X, IL4I1, OFD1, OBSL1, PRDM1, NUCLEOLIN, PSMG2, PIH1D1, EPHB2, TIRAP, PNLDC1, MTX3, JDP2, ITGAV, SUDS3, ZBTB1, IDO1, PAK6, IL12RB2, GATA6, TGFB1, MRM2, EPHA4, EFNA1, PQBP1, SLC15A3, SELP, TIMM8A, GLRA1

Column: peerj-13-20467-s006.xlsx-c5_go_v2023_2_Hs_symbols-Unnamed_392
Genes (453): DNAH12, TGFB2, UBE2N, TNF, MCEE, DLG2, TRAF6, RAPGEF2, ZNF568, MAP3K21, HIF1A, LTA, LEPR, DPP4, NEUROD2, PARN, FBXL2, MAP3K3, ONECUT1, SLCO1B3-SLCO1B7, WDR89, HTR2B, NSF, MECP2, EIF3A, RARRES2, USP8, EIF2B3, PPARA, GRID2, PRKDC, MRM3, TIMM8B, DPCD, ERBB4, MEF2C, SHLD1, HDAC4, HES5, KAT7, MDC1, DCAF12, SLC15A4, OR52B2, EXT1, MRPL57, PTCD3, SERPINE2, TLE6, NOTO, CTNNA3, PHB2, MBOAT7, IL6R, PDK3, VCP, PGD, TESK1, IL13, FHOD1, PPARGC1A, LPAR3, SLC10A7, RC3H1, USP7, PTPRC, PNKD, TRIM55, HDAC2, KRTAP1-5, HSPD1, SCNN1B, KLHDC8B, GPS2, TNNT2, GDAP1, L1CAM, FOXO3, POLDIP2, SCTR, SERPINF2, FLT1, LAMP1, UCP3, LIMK1, ZC4H2, NEURL1B, IL11RA, TUBB8B, GOLGA6C, HABP4, MAP4K1, ERC2, ZBTB16, OR14A16, GPRC5B, REST, MYC, ILF2, LDOC1, TAOK3, TACC3, CYP2E1, SEH1L, OPN1MW2, HSPA9, IL18BP, DDHD2, NR0B2, IHH, SBF1, NEK3, NR1H2, SLC9A2, CRACR2A, VARS2, PALB2, GALK1, DRD1, SRF, TLR9, IPPK, EMC10, KCNA4, KCNE2, SYTL3, S100A10, TNFSF4, EPHA5, DEF8, PPP2R1A, F12, CTSD, FIZ1, TPGS1, WAPL, SNW1, TRIM32, SHH, KLHL8, SLC8A2, LGALS1, GLI3, WNK1, EN2, PAK1, SUPV3L1, KCNJ8, TNFSF9, REC8, DRC4, POLR2M, TNPO2, PDCD10, NUS1, PLK1, PAPPA, FOXH1, DLG5, KANK1, CYBB, RPL13, CXCL9, CYTH2, PABPC4, RSPO2, ZPBP2, PRF1, FBH1, PKD1, DDB1, RAB8B, DNAI4, NDST2, SUPT20HL1, PPP3CB, SPICE1, MYH3, PPIF, NR3C1, GNL3L, HOPX, DNASE1L2, TCF12, MARK4, GPI, EGFR, FTH1, RIC1, TMSB4X, NALF1, SNX14, SRSF8, NUMA1, CLPX, SLC6A12, FANCI, NALCN, ERBB3, PKMYT1, PRDX6, H2BC8, KANK2, HMGB2, FEN1, DNAJC10, PDLIM5, PIK3C2A, SLC47A2, USP9Y, NMRK1, PSMG3, SASH1, IL10, FLRT3, RASA4, HOXB8, GPX1, DDOST, NHSL2, RFTN1, EPN1, GPR101, PRKRA, TOMM20, DCAF1, OR14I1, KIR3DS1, PDCD4, FOXJ1, TRIM58, LILRB4, FITM2, TRIM5, S1PR2, CTAGE8, HNF1B, ITSN1, PRDM11, GALNT12, INPP5B, SEMA3F, SUN1, MMD, SCGB1A1, LANCL2, STING1, WT1, KCNK13, TNR, NAA60, OSBPL3, NPHP1, GAPDH, SIRT1, RAB6B, OR6N1, LIMS2, MIB1, NEU3, DLL1, HLA-DRB4, ZC3H12A, OR5V1, PKM, MAPT, NBN, IFT140, PHB1, SMAD6, NECAB1, CRACD, MGAT5B, ITGB6, DGKK, TBC1D24, KISS1, DDX6, RNF112, SLC22A4, STAC, PSMB8, GCLM, NECAB2, TNXB, HUS1, NAGS, NCK2, TH, TAF7, MAPK3, GZF1, SYNE2, MSH3, SFRP4, PREX1, MTOR, MUL1, GATA4, DAG1, MSH6, STIL, NF2, LGSN, HPN, HNRNPAB, MEP1A, SDE2, RGL2, GRIK3, EEF2K, MUC17, GOT1, ODAD2, LIPN, SNX27, PIDD1, SETD2, MRTFB, PNP, NFKBIZ, SLC6A15, IL1A, GPNMB, ENG, IL25, PRKACA, TTC23L, OR7G3, U2AF1, NTF3, HPX, POLR1B, ISL1, LZTS3, PSME4, SLC36A2, TGFB1I1, FLCN, PFDN1, EHD3, FRMPD3, HYAL2, SULF1, GATAD2A, DMPK, PLCB4, PJVK, MTRF1, METAP1, LZTR1, ZNF207, HFM1, ITGB1, WNT7A, KLF10, HOXA9, KCND1, PBX3, GAA, SYBU, RAB38, JAKMIP2, VASH1, GCNT2, SELENON, SPPL2B, SNRNP27, TMEM250, RNF139, GNAZ, HLA-DOA, TLR2, PNMA2, SLC13A5, PAPSS1, OR5M10, SRC, DHX9, EXTL3, TSR1, IL12RB1, KLF2, ISCU, RPS6KA5, IFNA2, CLTC, DNAJC1, TMOD4, RET, LAD1, IDH3B, TP53BP1, GLRA2, KRT25, SLITRK5, HEXIM1, IL6, HDAC11, SIX3, PTEN, ECRG4, SLC46A2, PDSS1, SEMA6D, TBX20, MAGEB17, ITGB2, SERBP1, PGRMC1, SEMA6A, STRIT1, PAQR7, LIPC, CLK2, TREM2, NRXN3, CTNNB1, SNAP25, XCL2, PIK3CB, TRIM6, SAAL1, SEC22B, DOCK3, GJB2, EML4, SNCAIP, PLA2G4A, ELF1, NEURL1, MET, RIOK3, DENND4A, TOMM70, TNKS, LRP8, WWOX, KAT5, KERA, SYCP3, IFNAR1, SEPTIN11, GREM1, DISC1, IQCE, RIGI, HNRNPA2B1, CYP4B1, KLRB1, FGF16, EPHA1, KDM6A
